Paper: PMC10999593 (part 4 of 4)
Source: Rummagene, which extracts columns of genes from supplementary tables. Genes are given as human symbols even where the study used another organism, and not in the table's order.

Column: Table_6.xlsx-Supplemental_Table_S6-Unnamed_5
Genes (461): RIF1, DGKA, RARS1, ARAF, TOMM22, COX7A2, EMC7, EEFSEC, HAX1, TNC, TRIM47, TIMM23, COPS7B, NAF1, H1-4, EML6, ZNF701, NME2, H3C12, BOLA2B, FCGR2B, MDN1, LAMB1, PALM, ALS2CL, IL1B, FIRRM, H3C1, ATP5MG, SSR2, TSPO, ZNF19, NAA25, GLA, DUSP3, H4C4, AUP1, TTLL10, DVL2, H2BC12L, BMP2, RPL8, TATDN2, IL15, JPT1, FAU, H2BC11, HCAR3, KBTBD8, PSME3, SPINK1, TOMM20, CIT, ATP5F1D, HS3ST1, NUP93, CIAO2B, CXCL16, TMBIM6, MAP7D1, IDH3A, ENOPH1, TMC5, CSKMT, CXCL1, UHMK1, PRRC2A, PHC2, GSTO1, PHLDB1, LMNA, PLSCR2, ATL3, EHMT1, H2BC12, SLC30A5, SCO2, TOMM7, RAD23A, SPTBN1, HSP90B1, SMIM7, PTPA, RUVBL2, TINAGL1, C1R, SF3B5, GIMAP2, DDN, EFCAB12, FNDC7, SOBP, ERCC1, CIAO1, PLOD2, HDAC9, H2AC16, TFPI2, LPAR3, PMS2, PHC3, H2AC11, MRTO4, BCL2A1, NAPRT, SLC11A2, OR1I1, PKHD1L1, COL17A1, XPO5, ARSI, WDR54, UROS, RICTOR, SHISA5, FBXL18, EXOSC4, KDELR2, MPDU1, BCL3, ELOVL1, SCARB1, TMEM63A, RUNX1, MAP2, CH25H, NOL6, CCNA1, TRMT112, CBR3, H2BC14, EIF6, FLAD1, APOBEC3B, RAB7A, SLC25A37, CLEC16A, NSUN2, TANGO6, DHX30, PDLIM1, SPOCD1, COXFA4L3, CCL20, RRAS2, TRNAU1AP, H2AC15, GRWD1, IFIT1B, ZDHHC8, NACC1, CFH, H2AC17, VPS13D, ATG9A, REEP5, ATP5MC3, PTPRA, CAB39, NCAPH2, H2AC8, H1-3, CRK, MYL6, HAS3, LMLN, CAV1, PDLIM5, H4C6, RPL9, IGF2, PICALM, SQOR, GON4L, ADIRF, WDR4, EFCAB3, FBL, LYN, PELP1, SNRPB, CSF2, IRF3, RAB6A, FOXA1, ANTXR2, CTSC, CSNK1E, GPR157, TRAPPC2L, KCTD7, FIZ1, H1-2, TCOF1, B4GALT2, TMEM109, NADK, CCDC66, IFNL3, RHNO1, PDCD2L, CKMT1B, PA2G4, PAM16, PFKP, CDC42, GTPBP2, IFNL2, H3C4, APH1A, PAIP1, LSM2, MAN2A2, HNRNPUL1, DGCR8, ATAD3B, H2AC21, SMPD4, MYH9, LARGE2, QRICH1, DAGLA, BOLA2, SPRR2D, H2AC7, CPT2, TAGLN2, MRPL9, SFXN4, RRP12, GEMIN5, FARSA, HCAR2, CXCL8, NUP62, GLIPR1, MBNL1, SRA1, CDC20, SPHK1, KIAA0040, FXYD3, MYO1D, OAZ1, PTCH2, MAST1, AP5B1, H2AC4, MCC, NPAP1, H2BC9, RACK1, ZDHHC14, SSU72, IL17RC, ADAMTS15, SIK1, EDC3, GYG1, INPP5B, MED27, H2BC13, SMAD3, ZC3H3, SEMA4B, CYB5D2, CDCP1, MTX1, WDR46, SLC19A1, HGH1, EIF5A, CLDN7, BPTF, MICALL1, MOB4, PARL, VMA21, RPL21, GSPT1, AKT2, ASPH, C11orf98, SEMA7A, CYC1, SNX19, CHID1, MED15, H2AC13, MDM4, MCM2, LIAS, CXCL5, STX11, CAMTA2, H4C11, FOXN2, KPNA6, SLC12A7, SLC37A1, MRC1, ZNF445, H3-3B, SPATS1, CLPB, FOSL1, H2BC26, H2AC14, MCM5, RPL27, MKRN2, MET, MDK, H3C2, HGSNAT, COASY, RAB43, ZNF561, PRSS3, TREX1, ST14, CIAPIN1, USP39, FBXO9, RNF144A, POLR2F, H3C15, GINS3, KRT18, EMG1, TNIP1, SH3KBP1, MECOM, RRP7A, H4C9, CSF3, RELB, TSG101, SPTLC1, NIPAL4, TDG, EXOC7, DBP, ACTR1A, LNPEP, FBXO11, H1-5, IFNL1, CAST, DDX39A, H3C14, MTCL2, SERPINB2, RPSA, H3C3, DYNC1LI2, H2BC3, CS, DNAH12, SEC31A, SAP18, COMP, BPNT1, IL1A, ARHGAP23, ERAL1, LIF, H4C1, PSMB3, MRPL21, OGT, CAPN1, SNX5, TCF23, GPM6A, FCRLA, MPZL1, SLC35B4, SYNJ2, TNS2, H2BC17, LIPA, H3C10, XBP1, DHRS3, COPS9, SPATS2, ADAM8, TTLL11, TMX2, DDX39B, RIPK3, IKZF2, NADSYN1, NTMT1, RPS7, CCDC86, UBA1, DCTPP1, AURKAIP1, SAP130, CDS2, MRPL52, PLEKHH1, KRT75, SLC38A1, PKMYT1, HAUS7, ICAM1, MRPL20, FRMD6, RBCK1, POMGNT2, AKR1B1, PHB2, DACT3, TIMM8B, TIMM50, SLC27A1, FBXL5, DNAH10, PATJ, NFKBIZ, ANKLE1, ECI1, CDT1, FST, CYB5R2, H3C7, PSMC4, YRDC, RHOC, PGAM1, FYB1, KRT7, H2AC12, SPTLC2, BTN3A1, GSTP1, SLC4A3, EIF4A1, MCM7, CAPZA1, CLUH, MYBL2, MZT2B, PSME1, SETD3, KRT81, NDUFS7, H3C8, PCK2, PRELID1, H2AC18, H4C3, FGF23, NAP1L4, MMP13, MYBBP1A, TBL3, JTB

Column: Table_6.xlsx-Supplemental_Table_S6-Unnamed_6
Genes (147): RNASEH2A, CYSLTR1, XRN1, PHAF1, ACOT11, WHAMM, CFAP54, TMEM212, ADAMTSL3, REV3L, ADM, GPBP1, ZC3H11D, JUN, MIPOL1, TMEM45A, CLU, CYP3A5, NMNAT3, NOTCH1, CDKL5, UBE2D3, C18orf32, ZZEF1, SERPINE1, NEGR1, AP1M1, IRS2, PRKCE, KLF4, DOCK7, C12orf57, BCL2L15, CDK13, SLC44A2, SIAH2, HNRNPU, EPN1, USP42, BTG1, WSB1, SRSF7, AZIN1, HELB, FSIP2, LRTM3, RSRC2, MYL12A, PIM3, TRAF1, SCARB2, RAD51C, TRA2B, EGR1, PLEKHA5, DUSP1, BRD2, SRP14, MSX1, TBC1D8B, GABRG2, NUPR1, RPLP2, YEATS2, NEDD4, ARHGAP26, ATF3, HSPH1, TBX3, POLR2J3, DYNC1H1, MIA2, RBM22, AEN, ASB3, DGKE, GADD45A, EIF5, RAP1B, SNAI1, BLOC1S6, CMYA5, RASEF, ZNF431, KLF10, KLF5, RBBP6, PSMA4, SELENOK, FGF2, PPP1R15A, TOR1AIP1, HSPA2, MORC4, NUDT4, SAT1, RPS15, CLN5, KPNA5, C21orf91, SYNE1, HLA-DQA1, FOS, GNG5, HERC4, CHD2, GADD45B, PCCA, SRSF3, ANKRD10, GUK1, METTL21A, KLRD1, UBAP2L, MYC, SRP19, FTO, JUNB, PHACTR4, INTS6, RPS11, NR1D1, ZFP36L2, EEF1B2, TXNIP, MAP3K8, OR5AS1, ATP5F1A, ZCCHC8, FRS2, EIF1, PCF11, KLHL7, IER5, C1orf52, DCHS1, INPP1, ELOC, SERTAD1, AIDA, CHMP5, BBC3, ARPC5, TRIM72, RRAGC, FMR1, KIAA1328

Column: Table_6.xlsx-Supplemental_Table_S6-Unnamed_7
Genes (244): TRIM5, PLEKHA4, LAMP3, MASTL, POU2F3, TMEM92, LY6E, APOBEC3F, LRP2, TRIM21, RIMS2, PDZD2, TTC38, CYP2J2, IFIT3, SYNPO2, TRANK1, DAB2IP, BATF2, UBE2L6, PPP1R10, CXCL11, HLA-E, SHFL, IFI27, MVB12A, GTPBP1, RUBCN, CDH16, STAT2, TMEM140, GSDMD, IL15RA, RASGRP3, SLC25A28, CASP10, ZBTB42, TENT5A, DTX3L, VEGFC, GNB4, NEDD9, CASP4, C3AR1, GBP4, BST2, IFIT1, CXCL10, PSMB10, PNPT1, DHX58, GCA, FUS, NLRC5, SAMHD1, MRPL22, TRIM25, NEURL3, H4C14, EEF1A1, SP110, SCLT1, KLHDC7B, PATL2, SLFN5, CIMAP1B, TRIM14, SERPINB9, APOL1, TYMP, IFITM3, THEMIS2, SOCS1, HES4, GARIN1A, ZBP1, APOL2, RBM43, RMI2, ID1, CMPK2, RNF122, TNFSF13B, OAS3, EREG, NAPA, PSMB8, RTP4, TNFSF10, STAT1, TNF, PSMB9, IFIH1, PROCR, HIRA, SIDT1, PHF11, YME1L1, IFIT5, CLTRN, TRIM22, PDCD1LG2, RSAD2, GBP5, EHD4, ERVK3-1, ZFYVE26, ZC3H12C, NDUFA9, STOML1, LAP3, MX1, ANKFY1, MRPL17, CXCL9, TLR3, UBA7, SAMD9L, IFITM2, BORCS8, H2BC18, IFI16, PLSCR1, BMPR2, LMO2, TSKU, IFI44, HLA-C, SEMA3A, CD68, PARP9, IDO1, PLAAT4, CX3CL1, STARD5, PHKG2, RABGAP1L, H2BC21, RNF114, TRIM56, PTK2B, PARP10, PSMC1, KRT15, CELSR3, PRKD2, KIAA1217, SPCS3, FBXO39, SP140L, BCL2L13, NT5C3A, IFI30, HLA-F, ATP10A, PSMA6, XAF1, IFI6, SAMD9, PCGF5, ETV7, ADAR, ZBTB43, CCDC134, TDRD7, CASP7, DDX60, CD274, KCTD14, IFI44L, TRIM34, NKX3-1, SLC15A3, THSD1, SECTM1, CCND3, SPTBN5, IFI35, ZNFX1, EIF2AK2, B3GNT7, PARP12, IFNB1, BTC, TAP2, FBXO6, GMPR, HDX, KCNS3, H2AC20, MOCOS, ARL14, NT5E, AMBRA1, HSH2D, NMI, GBP1, ADPRS, TAP1, PML, TNFAIP3, SIRT7, PARP14, HLA-B, UNC93B1, IRF2, C17orf67, ITGAX, CHAF1B, CMTR1, PPEF2, IFITM1, MLKL, PSME2, THBS1, HERC5, DDX60L, ISG20, MX2, LGALS3BP, TMEM62, NECTIN2, LGALS9, SLC8B1, DYNLT1, HERC6, JADE2, OAS1, RBMS2, APOL6, MOV10, ZCCHC2, IRF7, ACTN1, BLTP3A, GRINA, APOBEC3G, SP100, EPSTI1, MYD88, OAS2, GBP3, FHL3, CGAS

Column: Table_6.xlsx-Supplemental_Table_S6-Unnamed_8
Genes (78): HSPA8, SF1, TAF1D, IRAK2, MPHOSPH9, RPL23, VMP1, FKBP4, HSPD1, RPS13, RPL32, ZFAND2A, GABRE, PNP, ATP6V0B, CSNK2A1, PSMF1, INPP5F, SRM, RPL13A, NUP210L, GOSR2, NEB, AFF4, NXF1, RPL27A, FER1L6, DIP2B, MYH3, NOP53, CTC1, RAB44, MICB, UBL5, FBXW10B, HMGA1, EIF4A2, NDUFB1, GPRC5A, BAG3, CFL1, EFCAB8, RPL17, SERTAD3, RPL10, THADA, RIN2, NSFL1C, CXCL3, UBB, EPHA2, KAT2A, CLPTM1, DDX6, ZC3H12A, RPL18A, RAB5C, HBEGF, BRD8, HERPUD1, DAP3, MSH4, KCNB1, UPP1, RPS14, ZNF639, RPS15A, NDUFB9, UBA52, DHX34, RPL36, THAP3, IMP4, PKD1L1, AHSA1, SMG1, ARRDC3, TMEM201

Column: Table_6.xlsx-Supplemental_Table_S6-Unnamed_10
Genes (134): SWAP70, ITGB1, CNOT7, ATRN, HSD17B4, UFL1, PCNX4, TUBA1A, ITCH, CKAP5, ARMC1, CACUL1, PRKCI, PHKB, GCLC, ACACA, HSDL1, F2R, AGGF1, ENTPD4, TRIM59, ITGAV, MEGF9, SLC26A2, STOX2, ELP1, SLC25A16, PTPN11, BTBD10, TBL1XR1, RGS3, TUBA4A, MAP3K20, ABHD10, TMTC3, PAFAH1B2, FBXL4, KIF5B, CUL3, ARFGEF1, MSI2, ASB1, BLOC1S6, NPAT, ESYT2, MATR3, FNDC3B, FNBP1L, KIDINS220, TTC3, OGT, SERINC3, HAPSTR1, ZNF395, HMGB3, EML4, HDLBP, ZC3H14, F2RL1, FBXL3, RBMX, IGFBP3, SERINC5, RABEP1, CERK, PEX13, CMTM4, GLS, TOMM70, PCYT1A, RTL6, MAN2A1, PRKCA, RHOQ, ZBTB1, LARS1, LAMP2, SLC35D1, TFRC, KATNAL1, FADS1, DNAJC10, KLHL36, CSRP1, FAM199X, CBR4, GAN, RANBP6, CCPG1, HOOK1, CXXC5, SMAD2, PANK3, ZBTB38, ULK2, DCAF16, KIF3A, ZFTA, UCK2, SNX30, MKRN2, TRIM2, FAM168B, SLC38A1, CXADR, CSE1L, MAPK6, ZBTB41, SCYL2, GRSF1, RAB3GAP2, PAFAH1B1, PDZD8, PTBP3, IVNS1ABP, STX2, KMT5B, TRIM37, ARHGAP35, TRAPPC11, NAP1L1, ABCA1, NUDT21, PCYOX1, TUSC3, ZNF146, FBXO21, ATL2, PPM1A, EIF4B, THSD4, ATXN10, NLN, MARCHF6

Column: Table_6.xlsx-Supplemental_Table_S6-Unnamed_11
Genes (664): SLC20A1, PKNOX1, MTMR12, ALPK3, PCBP2, ZMIZ1, VKORC1L1, ERCC8, DNAI3, TP53, TAPT1, WLS, RECK, TNFRSF19, MTO1, BRD8, SPTBN2, SHH, NDUFV3, NANP, SNU13, RNF41, ADCK1, ZNF443, PAFAH2, KIF3C, CARD10, BICRAL, MCU, FASTKD3, WDR26, LIMS1, FAM20C, TRUB1, RIC8B, FBLIM1, AR, BCL9, POMGNT2, MTMR3, UNC13B, WDR12, RAB22A, RBAK, PNMA8A, TCIM, AREL1, SCG2, WDR33, NCOA7, RAPGEF6, SLC22A2, KCNJ16, NEDD4L, SLC16A12, NEU1, NPTXR, SNRNP48, RPL23A, MTCL2, TMEM184B, OTUD3, PHKG2, FUT9, SLC35E2B, ZKSCAN8, LRRC17, MAP4K5, EMC10, ZNF737, CHST9, KCNQ5, NOTCH2NLA, GUCY1B1, SENP1, RB1CC1, ZBTB47, TMEM131, PRKAG2, HIP1, EIF4G3, CCNT2, KLHL28, SDC2, RNF4, SLC9A2, PLLP, ASH2L, ATG9A, SAMD12, ACER2, SCYL1, FLNB, AP1AR, KIF26B, SKI, PAX6, ARL6, HS6ST1, PISD, FAN1, DCUN1D3, PLIN2, GFRA1, SALL2, RASGRF2, CTR9, ACTR8, S100A1, PEG3, MPHOSPH6, ATP6V1B2, IGDCC4, NIPA1, SRGAP1, ZNF260, ZDHHC9, TMEM170B, PYGO1, LOXL1, ARVCF, USP22, RHOT1, HAUS6, HLF, KLHL13, NOG, MTHFD2L, SRC, SHISA2, EFNA5, GFPT1, RALGAPA1, WDR82, TNIK, TMEM192, SPARC, SHROOM3, NECTIN1, PRMT1, ZXDC, GMCL1, NEFL, RAB3A, PIAS2, RNF121, CCNDBP1, CRKL, MGAT5, PLXDC2, PTCHD4, PPP1R8, PAPLN, NAP1L4, RAB6B, SPDL1, TTC9, MACF1, KRT80, GOT1, ZNF318, ADAT2, NGLY1, EPHB4, ADNP, ACAA1, MLXIP, LFNG, STRBP, SREK1IP1, DICER1, TICRR, MLH1, FBXW5, WIPI2, MAP3K11, GFM2, KIRREL1, SREBF1, SSR2, CAMTA1, PPM1L, TSPYL5, USP2, ABCC5, SUFU, MTFR2, ARHGAP45, SLCO4A1, SMO, FHOD3, DDX20, TRIT1, FLYWCH1, WNT7B, USP33, SRP72, MTSS2, CXCL6, XXYLT1, TLN2, RDH10, PRRC1, MEPCE, ZNF44, NEK6, SYNPO, IMPDH2, MN1, UBXN4, AMBRA1, DDX3X, ADIPOR2, SEC16A, ITIH5, DDX54, KRT7, VANGL2, SLC4A4, SLCO1A2, GDF11, PPAT, SORBS2, PDCD10, ZNF398, TMEM41A, MPDZ, CCT2, PCTP, PPP1R9B, TUBB4A, JAG1, UBAP2L, SLC3A1, HABP2, ADAMTS3, CS, FRY, MAPK8, NAA60, FOXK2, UACA, RARS2, FAM193A, SLC60A2, RPRD2, ARRB1, BNC2, TAF1A, TPCN1, SERPINH1, DOCK7, GRPR, MBOAT7, TBC1D20, PSAT1, DISP1, ODC1, SLC45A4, CTTNBP2, SYT11, G0S2, EDRF1, CNEP1R1, BMP2, DUSP6, SLC38A6, GPRC5B, ZNF41, SDC3, ETV5, CREB5, VAT1, ODAD2, EEIG1, RAB11FIP2, PARVA, ING1, RNF182, EFCAB11, NMT2, BCR, TP53INP2, SLC30A5, GXYLT1, GRAMD1A, RBBP6, SIGLEC15, CBLB, TFCP2, FAM24B, HOXA5, NCEH1, PTER, KIF21B, PEDS1, ABCC1, CISH, SLC4A7, SCAI, KIAA1549, SCO2, SDCBP, GOSR2, NEXN, PFKM, VPS37A, BHLHE41, FIGN, NRXN3, SLC2A11, IFNAR1, JMJD1C, ACVR2A, ZSWIM7, STAM, ARHGEF9, GDF5, CCDC112, DNAI4, MAMDC2, UBL4A, RAB7A, RPL21, CCDC146, RELN, GJC1, PLEKHG2, CCNY, PHF6, PHIP, SLC40A1, ONECUT2, KCTD10, CREB3L2, ADAM12, TMEM200A, CNTN3, ARMH4, SCN8A, ABI2, TRABD2B, HGH1, DENND2A, NOL4L, PCSK5, ZNF550, PTPDC1, EPHB2, UBE4B, FBXL20, AFDN, SIM2, RPS6KA2, RHOBTB1, FAU, PSMC5, IL23A, EMSY, UBE2R2, ABCA7, ZBTB39, PPP6C, LRP12, FAM114A2, PRDM2, THBD, FAM222B, CSNK1E, CBS, TADA1, ATP2B4, PLEKHB2, HAS3, SIPA1L2, ERVMER34-1, SNRPN, THOC5, CHD4, UBE2E2, AMIGO1, ESRRA, OSGIN2, FITM2, ANKRD34B, FLG, ARID4A, BRD10, SEMA6A, CYFIP2, HADHA, NIT1, SOCS4, KCNJ15, DGKI, MTMR6, FBXO11, SLC12A8, NR1H4, AASS, TSPAN11, HSPA12A, GLT8D1, TFAP2B, LOXL4, TYRO3, OAT, NPIPB2, CABLES2, MAPKAPK3, HCN4, PYROXD1, RNF103, NPHP3, SULT4A1, PAK2, TCAIM, PRORP, PGPEP1, ANKHD1, CYRIA, POFUT3, SLC35A3, ZNF248, LDAF1, FBXO25, ADAMTS5, ARHGAP32, FOXE1, MED13L, CLASP1, RPL6, MFAP3L, TANGO2, DSE, CLSTN3, PRR5, GPR137B, ADGRF1, ZNF438, AGAP1, FAM53C, CTSD, MTPAP, CLU, CAMSAP1, SSH1, DPAGT1, EPHA4, MVB12A, RHOBTB2, CDC73, CDC42BPA, RPS27A, SRSF8, STYX, SLC43A2, GPRC5C, PACS1, EPS15L1, RNF150, HOXA3, IQSEC1, NFYA, ZHX3, KLRG2, TTC7B, ZNF253, PRMT5, SLC38A7, DUSP7, SLC17A3, SLC29A2, SPPL3, EPB41L4A, IPO13, SLC29A1, USF2, ATG2B, MDM4, GLIS2, CHD6, MEX3A, ARHGEF17, KAT7, ELMOD3, CLSTN2, APC, AASDHPPT, AADAT, CEP162, RAB3IP, GNA12, SLC35F2, RNF44, SLC17A1, DAGLB, CHST10, ZNF805, HOOK3, VAV3, HDAC7, ABAT, ARNT, SRRD, CAMTA2, LDLRAP1, DIABLO, STXBP1, PCDHA10, FAM110B, SATB1, TUBAL3, SAFB2, KCNIP3, RAB30, WNT2B, TMEM53, ADORA1, LTBP2, PTK2, FBXO16, CXCL12, STAC, MGST3, PABPN1, RCBTB2, ZNF48, RCHY1, VAPB, AQP1, DAB2, NBEAL1, TRIM55, NCBP3, FBXO42, CCL20, PHLDB2, UBTF, ATPSCKMT, TRPT1, ZRANB1, SPEF2, PAXIP1, GAPVD1, ELP4, CHKB, PHF12, PCMTD2, PAAF1, DPH1, CTIF, LMBR1L, NIN, BEND7, RGS12, LUC7L, CXCR4, DHX57, ZBED3, LDLRAD3, ZNF708, ILF2, SORCS3, NPM3, C5orf24, LCORL, NBPF1, INSR, RBM24, RACK1, RBM25, THYN1, UBXN1, ZNF227, ZSWIM1, CYP3A5, CIPC, PLCG1, LYSMD3, FOXO1, ZNF827, EPOR, ANOS1, VCAM1, SYNE2, ATP2A2, MAP7D3, APBB1IP, ADRA1B, ASXL2, DTX4, PREPL, ATP8B1, SH3BP4, BACE1, FEZ1, KAZN, PNKP, PCDH20, ATP9A, SGSM2, PTBP1, SINHCAF, DTNBP1, NR2C2, ST3GAL1, CCDC148, TTYH3, ATP8A1, ULK1, NCOA4, APH1B, KCNK3, BTBD8, ACSS2, PRTG, IST1, SPRING1, JADE3, CDON, MYLK, MMS19, DOK5, VPS33B, RIMKLA, PDGFC, GFOD2, PTPRE, EIF3D, ARF1, HOXB9, ADGRG1, PPM1D, ORC3, TIAM1, DIRAS2, GATAD2B, TTC8, MAST2, ZC3HAV1, RASSF8, GALK1, MFSD6, SUSD6, TSLIG3A, P2RX4, SYT16, KIAA1328, HSP90AB1, TRAK2, SGK2, TBC1D3C, PMS2, NUMBL, FARP1, NXN, TUBE1, IL17RD, PDK4, GTF2H2, DENND5B, GDA, RAF1
